Paper: PMC11580436
Gene lists read by software from the paper's tables and supplementary files (Rummagene). Names were converted to human gene symbols, whatever the organism studied; row order is not kept.

Column: 13148_2024_1783_MOESM3_ESM.xlsx-20240101_sigCpGs_CAFs_high-UCSC_RefGene_Name
Genes (1521): MYO5A CPNE4 TESC ABHD2 ADISSP KCNG4 RIN2 GADL1 LHPP SRGAP2 SND1 VSNL1 GPD1 DHX35 RASA3 EIF2B3 CYTH3 SOHLH1 SHROOM3 ABCA1 CRCT1 SOX5 ACOT7 CPM CHRD TSHZ3 SRPK2 CHST11 SPATA13 CAMK1D ACTN4 ST6GAL1 HSPG2 MVB12B KALRN NAV2 IPO5 WNT2B GAL3ST1 FGFBP1 ARHGAP24 BACH2 APCDD1 MPRIP POLDIP3 PES1 ACKR2 ADORA2B MREG ZMYND8 FGD6 AXIN1 TSKU MKLN1 ATP2B2 SLC22A11 SEMA4B CDKAL1 CDH6 POLN EPHB2 DUS2 PXN ZNF519 ADIRF CRIM1 ZDHHC14 NEU4 TIAM2 LZTFL1 HTRA3 CCDC80 DGKI CELSR1 LSAMP GJC2 BCL2L1 MEF2B MRC2 CTBP2 RRAS2 STRA6 LIMCH1 WNT7B ARHGAP18 DIP2C YWHAQ RAD51B ZBTB7C SYN2 SQOR CHRDL2 FLT1 SERPINB9 EEFSEC COL23A1 DUSP29 TBCD BACE2 PCNT SNTB1 BBX TNFRSF8 KIAA0513 CAMK2A CGNL1 RGS12 LGI4 PTPN21 NSF RAB3IL1 ZSWIM4 GOSR2 IKBKB CD47 LRIG1 DKK3 ITPR3 MED27 HIP1 DAAM1 NEK7 FHAD1 DELE1 ROR1 PLPP7 ESPNL ATP11A NADK KCTD1 NCKAP5 ABCC3 DENND3 SH3RF3 CASP8 FOXO1 RBM20 PXK SEMA6C DNAJC6 RAB2A TPCN1 SLC43A2 HIPK2 GFOD1 PTPRD SCARA5 PDE2A SCARA3 TOLLIP ADAMTS17 KRT80 KTI12 TRAF2 ZNF827 SOBP TENM3 THUMPD2 ZCCHC7 STK17A ITGA11 AKNA FARP2 MTMR7 NTF3 RSRC1 CAMK2G FAM194C GAB2 SMAD6 SERGEF ABL2 IKZF2 SLC22A1 JADE1 TMEM80 TEX2 ARHGEF7 BHLHE40 ZNF106 FHIP1B SEMA5A HOPX SLA PRKG1 EGLN1 CRYAB PTPN3 BICC1 TTC39C MASP1 LFNG LHFPL2 FAM13C TRAF5 SAMD12 CPA5 PSORS1C1 CORO2B MAGI2 FHOD3 ZNF644 SMG6 CDC42SE2 PAPPA TBPL1 SORBS3 WRNIP1 FAM178B KANK3 CDH5 MXRA7 SDCBP2 NINL BLM TINAGL1 COL1A1 ARHGEF3 SUN2 CCDC17 ADCY3 ADGRB1 TRIO AFF3 ADARB2 BASP1 HTRA1 FOXP1 ELP3 ATP9A SCMH1 MICAL2 PGBD5 KLHL30 PLEKHG4 SMAD7 PRKCE NFATC1 GZMK KRABD3 LITAF SLC37A1 PSD3 SLC2A13 CRTC1 HIVEP3 PPFIBP1 PDZD9 MCU PLEKHF2 DOK6 AASDHPPT CDH2 FAT1 PKNOX1 CPD KCTD10 TKFC NCALD JDP2 SLC35D4 COL16A1 CXXC5 LRP5 LRP6 USP48 LINGO1 ENDOU AGMO CCDC33 SETBP1 CTTNBP2 THSD4 GJB2 KIF13B UBTD1 HECA DYRK1A CDK15 COX10 ILDR2 GPR146 CLIC6 DHRS7B SKIL NEDD4L BCL2L13 EML1 SERPINA1 FMNL2 ANGPT2 MGMT SHISAL1 WT1 H6PD ETV7 TANGO6 ZBTB17 UST FAM20B C2CD2 CACNA1C ASPH HECW2 REM1 ZNF423 DNAAF5 IPO9 ALOX5AP TRAPPC9 SYT13 TSPAN18 ITIH4 GMDS HRH2 CHRNA5 RGS3 VDR CLU STOX2 PRR5L MAGI3 ARID5B LOXL2 RNF11 KCNQ5 PXDC1 PLEKHG4B ARAP1 PREX1 MB RAB29 ACACA ASB2 NCOR1 ERG BAHCC1 SLC45A1 LRRK1 AAK1 SH3D19 EGFLAM LRRN4CL LARGE1 RELL1 PACSIN2 GSK3B ACTG2 USP7 CIPC CELF4 CBX7 CCDC57 RFFL LAMA5 PDGFC HELZ2 MEF2C OLAH MGST2 CCKAR SIPA1L3 SNX8 CA12 SMAD1 ERGIC1 SMARCB1 DPYSL2 CHN2 CCNY ATG2B SYTL3 KLF13 IL12A ATP1A2 WNT10A ATP6V1H CASQ2 CEMIP2 MBTPS1 NFATC4 KLHL29 USP13 MAN1C1 NOTCH3 ENO1 FER1L6 NIBAN2 TREM1 MEOX1 FARS2 TJP2 EBF1 ESAM CRYL1 MTSS1 SYNE2 ARMH4 TTBK1 GPR88 TTLL6 AUH PPP2R1B VPS13D INSYN2A GRIP2 WWC1 EHBP1L1 IL24 ARHGEF17 DLL1 SIK2 CYFIP1 SLC6A6 ARHGEF10 FCGRT KCNK17 UTRN LTBP1 ROBO1 CNIH3 GATAD2A TPST1 PAPSS1 KCNG1 MEF2D LLGL2 SCTR SCAPER PPP1R12C RAPGEF1 CACHD1 FIBIN CDHR4 MIDEAS DROSHA DRC10 TLL2 PDE4C ANKH ELAPOR2 SGIP1 NRIP2 DOCK8 GPR171 ITGBL1 ADAMTS2 NPAS2 GLI2 ADD3 KCNMA1 DUOX1 NEK6 CBL MFSD6 UACA FLNB CRB2 RASGRF2 PSAT1 ITPR1 RIPOR2 RAMP1 IRF2 POFUT3 SLC12A8 EVA1C HSPB8 F3 MLLT1 LPP GALNT16 TYK2 CST9 PSAP CHCHD6 FNIP2 CTNNA3 IRF8 WDR81 ZFHX3 CNNM1 PAK4 CREB3L1 COL8A1 NNMT DGAT2 S100A10 NFIX PHYHIPL ITGA9 IL15RA OPCML ATOH8 SPSB4 TMEM107 SEMA3G CRISPLD2 CILK1 ADAP2 SCN3A MSMO1 CSNK1A1 MTCL2 DTX4 NUAK1 LIMK1 AHNAK PLAU ATXN1 CYSTM1 NFASC RXFP4 EDEM2 RASSF5 LDLRAD4 RRAD PARD3B NGEF WWP2 COL28A1 PARN PDSS2 NBEA CCND1 NRG2 RBPJL MT1A GRK3 RCVRN APBA2 JAZF1 AVEN NOS2 CLIP1 TMEM108 ZNF609 TRPM3 CCRL2 ZFPM1 SVIL STAT5B RNF144A C1RL MIOS MACF1 AUTS2 LACTB2 COG2 PRR14L NEDD9 CD36 CLMN ALAD CACNA1S MYO18A SUSD6 DZIP1L ATG7 NYAP1 EPB41L1 TMTC2 NAB1 TMEM74B RPL39L SEC24D KLC1 VAMP8 PDLIM7 ITFG1 APOLD1 ERRFI1 P2RY6 PLXND1 ROR2 CSGALNACT1 NHLRC3 PIK3R3 PIK3AP1 NCEH1 SORCS2 PDE10A CDC42EP4 LEF1 TSPAN17 MAP3K14 NKPD1 TLE2 CLCN1 ESYT2 SLC1A7 CCDC34 RARA AZIN2 KCNK12 LMO7 GJC1 PPCDC MAMDC2 MELK DCLK1 KSR1 EPAS1 MEGF6 FRMD4A CNTN2 RUNX1 PSEN1 MYOZ3 GGACT VCAN CAMTA1 UBASH3B RBM24 PTGIS WDR3 UBE2E2 CYTH1 TLK1 TCF4 MLC1 KIAA1217 HAO2 ARID1B CABP1 NMNAT2 IMPA2 MYOF FHDC1 RTTN C1QTNF1 TM4SF1 HMCES DAAM2 FANCC HS6ST1 PIK3R1 FAM186B MVP EDIL3 ZMIZ1 TEX12 OR51G1 BTBD9 AEBP1 ARHGAP44 SPSB1 SETD3 LNX2 TNIP1 UNC5B EXT1 TANC1 UNC13A INPP5K FAM13B RCC2 XPR1 TENT4B MYO1E MMP16 CFLAR DUSP4 XPO6 ZBTB16 MTNR1B MISFA TMTC1 PAMR1 ACVR1B GDF11 BLMH NPR3 PRMT7 SLX9 MXRA8 SYNGAP1 SLAMF8 ZHX2 NPTN SLC9A9 PRKAG2 TOGARAM2 CRY2 CMTM6 PPFIA1 HRH1 TK2 PFKFB3 TIAM1 CKAP4 SLAIN1 IL1R1 NTRK3 DGUOK MED15 SH3BP4 RGS8 RNF122 S100A1 KLHL23 LRMDA LMNA CMIP EDEM1 UCK2 RRBP1 FAM167A SEMA6A NGF PGS1 NBPF20 PIGN TNFSF4 FGGY TUBGCP3 IPO13 USP2 ADAM12 ANK2 DCP1A MED13L ZBTB8B GTF2F2 TG SNAI1 VWA2 CREBBP IGF1 PALD1 ABTB2 ANGPT4 POLA2 CD7 LOXL1 SMIM12 MCF2L2 ABCC5 COL5A1 LHX4 MYO1D PLET1 NXN LGALS9 SFMBT2 DST CALML3 CDH13 PLA2G6 PITPNC1 NT5DC3 FSTL1 VCF1 AGAP3 DLX3 BABAM2 LRP1 STIM1 THPO ANKRD55 KRT4 ADCY5 SPRED3 CLDN11 TTLL11 KLHL26 POLR1A CPLX2 TET3 GALNT12 GGT6 PRMT8 GAPVD1 LYRM4 GDPD5 ANXA5 CTIF RASAL2 CDC42EP3 PDE1B MAP6D1 PLEC CAP2 BST1 CTNNB1 TMCC2 CYP19A1 TTC7A YPEL2 HOXA1 SRC CHRNA1 EDARADD PPP2R5C BANP FAM78B ELAPOR1 DNMT3A SPATS2L PRKCH SLC46A2 MSI2 MTOR BPI DIO1 GPR35 SSH1 MYOZ1 TRPM1 NT5C2 CSPG4 RARG GATA6 RAI14 GSDME STK10 TNXB NFIB VAC14 MBP RGS6 MICU2 FOXK2 RIPOR3 PARL PTK7 UBAC2 AKAP13 BCR CEP164 SPRED2 STON1-GTF2A1L TRAPPC12 FTO COL15A1 USB1 SH2D4B ANKDD1B ARMC2 SYNPO RAI1 FAM107B ASPSCR1 SUFU MPP2 PHACTR2 NTM VGLL4 ULK4 ATXN10 PRSS58 CMKLR1 TNN VAV2 DISC1 TMEM252 RARRES1 WIPF1 GALNT18 FBXL4 KAZN ACSS1 GPNMB SLC45A3 SNX29 RBPMS2 TENM4 MOCS1 SFXN5 SMCO4 PC AGO2 ZNF516 SMOC2 LAMA3 SMTNL2 GLIS3 HTR2B LIMK2 MYO1B IL6R SAMD11 WWTR1 HCK IGDCC4 CCN1 WDFY3 FAM149B1 DAB1 BLVRA APBB2 SPEG CPNE3 LAMC1 WNK2 SSPN LRRC28 PLA2G2A MGAT5B DCAF12 CARHSP1 TULP4 SHB PTGER4 ABTB1 DNAI2 SUCO IQCJ-SCHIP1 TCF21 ITPK1 CREB5 FYN MYOM1 MCC FRAS1 DENND2B CTNNA2 RPP25 TAS2R38 RRP7A DTNA EXD3 ANKRD6 SGK1 VRK2 NPLOC4 SPIDR UNC13B PSMD1 ZSWIM6 NLRX1 SMYD3 AREL1 STXBP6 PTPN1 FAM193A ANTXR1 ERN1 GPR4 ZNF490 CNNM4 DEPDC5 DTD1 PALM2AKAP2 PRDM11 WNT6 DCST1 COL1A2 RUNX3 DPYSL3 CACNA1H SYN3 B4GALT1 LEMD2 GNAO1 VPS13B PPP1R13L STYXL1 TGFBI BMAL2 BCAR3 P3H2 GRM4 CDKL1 COL27A1 CLYBL SNTA1 SAXO4 TOM1L2 HK1 PTPRE KRT8 TSC22D4 XYLT1 ABLIM2 HPCAL1 ADCY9 PDLIM4 PANK1 PWWP2B ADCY6 ARHGAP5 RNH1 PSTPIP1 C6 TEAD1 SERPINF1 MITF TTC7B BFSP2 COQ8A CTBP1 SLCO3A1 CDC42BPB ETS1 GRK5 GXYLT1 PRDM15 ETV6 PTGDS SPECC1 RCL1 FBLN1 IFFO1 MEGF8 GNG7 TCEA3 MTHFD2L SEMA5B NAPA SLC29A3 FKBP15 TNS3 SPTBN1 BCL11B FLI1 FHL2 SOX13 EPHA4 ABI3BP TMEM87B ITPRIPL1 PNKD ENTPD8 COL4A2 ADCK1 DIXDC1 CTHRC1 TAB1 GTF2H1 PALLD ASPG SOCS3 VIPR2 RIPK1 SUGCT LRRC8B GCK ASAP1 BCAT1 TSEN54 GNAL HNF1B ELK3 IL20 NRG3 RARB RASSF4 SOWAHB ACAD11 COL13A1 TCERG1L CSK CRACR2A LDB2 STAR LRBA SLC12A7 IMMP2L ADAT1 LIMD1 AEBP2 CDH23 ATP2A3 NECTIN2 ACYP1 PRKCA HSD11B1 PALM RUNX2 PODNL1 UBE2Q2 TCF7 IRAG1 ARHGAP22 DHH ARHGAP35 SERPINB1 SCYL3 CDK18 AHDC1 TRERF1 SLC5A10 SERP2 SEL1L3 FHIT KIF1B IQSEC1 MYT1L WDR25 ITGB3 PXDN CRIP2 TLR1 CCM2 GMPR GARNL3 XXYLT1 ATXN7L1 DOCK4 CDCP1 PEAR1 GLIS1 COX4I2 ZNF536 SNX21 CDK14 OSBPL9 RAB8B NPRL3 GABRR2 ADAMTSL2 CUX1 ZFAND3 SARDH RPS6KL1 UBE2O ERP44 TBC1D16 PTP4A3 ICAM2 RCSD1 LGR4 MGAT3 EEIG2 NRXN3 TPM1 SLC39A14 BCL6 TBC1D22A NHSL1 C1orf21 ACSL6 SDK2 RYK HEATR9 PRR5 ABCA4 DERL1 LGALS12 PPM1H MYLK PRRX1 SLC14A2 ABCB8 PEAK1 CLEC5A ASIC2 FMN1 ABCA2 DSTYK LDB3 MYRF GHR CTNND2 RNF121 CMTM1 IGFBP5 ARHGAP42 SAMD4A CCDC85C CPNE5 RANBP3 SLC17A7 GRIK4 FAM227B TVP23C-CDRT4 GAS7 MMP11 TMEM92 ST3GAL4 PIPOX ME3 VIT CREB3L2 FNDC3B ENTPD1 CYRIA CDK5RAP2 PARD3 PTPRA MAP4K4 NR4A1 TMIE CTNND1 USP40 KCNC4 EVI2A FAM162B PMF1 RFTN1 MTHFD1L NRP2 GPRC5C DNER LTBP2 CIMIP1 TCF3 GRAMD1B LPIN2 SLC35F2 DOCK1 NRM HSPA12A CDH26 AJUBA CDH1 UQCC1 C14orf180 MMRN2 ELN DCBLD1 PICALM SCRIB PPARG TRIM37 ZNF532 RAB27A RASA2 LGR6 FAM107A BMP1 PDK2 GASK1A VWF PBX3 SHOC1 EEPD1 SLC45A2 MRPS28 EYS CABIN1 UPB1 NUB1 IL16 SLC19A1 SNX24 GPER1 EGFR NDRG1 TLDC2 ZNF76 EVL KY ZNF365 OXCT1 SRL FLRT2 ABCF3 THADA TMEM51 SCN4B ATP12A EVA1A ZNRF3 RHBDD1 CPA1 RPTOR ARID3A PHF21A LARP1 RGMA TAC4 TP53I11 PIP5K1B ZCCHC24 PLPP4 PTK2 ARID3B STARD10 BOC LUZP1 TACC2 LRRC4B STX8 RGS10 PDPN FBXO32 SPMIP2 AHCYL1 ACVR1 ANO2 HDAC4 SLC6A12 TMEM184A PARP1 COL18A1 IQSEC3 SLC47A1 CBFA2T3 MCPH1 TMEM184B DIAPH1 NUP93 SCD5 NFIC AVIL PTPRJ NEURL1B RALGPS1 AKAP1 CIB4 HRC PRDM16 TMEM181 DGKG KCNQ1 VASN MYO9B NPEPPS HPSE2 SGCD ZBTB43 SLC1A2 UAP1 C10orf90 CCDC24 CDH4 NPHP4 C1QTNF7 ADCY7 TTC28 MAGI1 ACOX3 ST3GAL3 ADCY2 UBXN11 FAM53B LRRC8C STIM2 MYLK4 TMOD3 INPP5A TTLL5 RTP1 RNF216 ARHGEF10L FSCN1 PGF LMCD1 RAB11FIP5 SH3PXD2A RORA SKI TMEM63B UHRF1 ABCC1 FBXL20 TBC1D10A PLXNB2 C14orf132 RABGAP1L RAPGEF5 ALG14 MAD1L1 KCNB1 PLEKHA6 KCNG3 CEP350 LSP1 STK3 AGAP1 PLEKHG3 CDON TXK GP9 SH3PXD2B DIP2A SYNJ2 PHLPP1 PEMT TECR SLIT3 FBXW7 RAB11FIP3 NOD1 TRAM2 INF2 PLCB1 SCFD2 HOMER2 RNF220 PDE4B FBXL7 SRD5A3 SLC25A33 SPATS2 PSEN2 LNX1 FIG4 TAS1R1 ATP2C2 MAML2 ARHGEF38 MCAM ARHGEF28 TLE6 PTPRR MGAT4A AFAP1L2 KIAA0319L LYSMD2 TLN2 EPM2A DHRS3 MYBPHL NCOR2 DMTN SYNE3 TMEM109 CHD7 AOPEP INMT SEC22C RASL12 ERCC6 ITPR2 ABCA3 ZNF474 MGAT5 PRKN GREB1 EML6 GBE1 FBXO36 PIEZO2 GALNT6 NEURL1 HAPLN2 PWP1 ACTN1 EPS15L1 PBXIP1 PKNOX2 EMP2 EHMT1 PTCH2 SMG9 PLXNA2 ARNT2 ACSL1 DGKZ DHCR24 SCN2A USP34 TPGS2 PAK6 COL21A1 DUSP5 USP6NL KIRREL3 IL9 PLXNA4 UVRAG FITM1 PDGFB TMCC1 SLC35F6 AOC3 KIAA0232 KCNN3 FBLN5 ABR FNBP1 TTLL4 HSPB3 EBF3 PTCH1 B4GALNT1 TCP11L2 PCM1 MICU3 NRCAM EEF2K CYB561 GLIPR2 TGM2 ARHGAP20 MAML3 MGAT4C ASAP3 INPP4B BCAS3 DNAH7 CACNA2D4 PAQR5 PITPNM2 ADAM10 EIPR1 FBXO34 RCC1L PRKAR1B ECE1 NDRG2 KCNQ3 MYH10 OR51E1 GALNT15 EFR3B XDH ACO2 ARMC9 DGKD VGLL3 PLEKHA7 MAPRE2 ANKS1A ENPP2 AKR1B1 SLC6A9 LSM14B MFAP2 PITPNA GJA4 PCBP3 MAPK10 LDLRAD3 CELF2 ISLR2 FAM170B ABLIM1
